Paper: PMC6437930
Gene lists read by software from the paper's tables and supplementary files (Rummagene). Names were converted to human gene symbols, whatever the organism studied; row order is not kept.

Column: 40425_2019_544_MOESM3_ESM.xlsx-PAP-Gene_Symbol
Caption: to comprehensive pathway enrichment analysis using pathDIP ver. 2.5 (http://ophid.utoronto.ca/pathDIP) (Additional files 2 and **3**)  Refined ICP-interactor annotations on pathways profiles. (XLSX 5574 kb)
Genes (286): ADA AFF1 AGO1 AP1M1 APP ARF5 ARHGEF7 ARL8A ARRB2 ATM B2M BCAR1 BCL10 BCL6 BCR BLNK BTLA BTNL8 C1S C3 C3AR1 CADM1 CADM2 CAND2 CARD11 CARD19 CAV1 CBLB CCL11 CCL2 CCL22 CCL5 CCN2 CD1D CD2 CD22 CD244 CD247 CD27 CD274 CD276 CD28 CD300LF CD33 CD3D CD3E CD3G CD4 CD40 CD40LG CD46 CD47 CD48 CD72 CD79B CD84 CD8B CD8B2 CD96 CDK5RAP3 CEACAM1 CEACAM7 CEACAM8 CEBPZ CIP2A CLEC7A COG1 COG3 COG4 COG7 COL3A1 CPAP CRTAM CSF2RB CSK CTLA4 CXADR CXCL10 CXCL12 CXCL9 CXCR4 DDR1 DEGS1 DKK1 DNAAF5 EBI3 EFNB1 EGFR ELAVL1 ELF1 ENTPD3 ENTPD4 ENTPD6 EOMES FAM114A2 FCGR2A FGF10 FLVCR1 FYB1 FYN GAB2 GCN1 GHITM GHRH GIMAP5 GIP GJA1 GP6 GRP HAVCR2 HEATR6 HLA-A HLA-DMA HLA-DMB HLA-DOA HLA-DPA1 HLA-DPB1 HLA-DRA HLA-DRB1 HLA-DRB5 HLX HSDL1 IGSF3 IKZF1 IL10 IL10RA IL13RA1 IL15 IL1R2 IL20RB IL21 IL23A IL27RA IL6 IL6R IL6ST IL7R ILDR2 INHA INPP5D INTS2 IPO7 IRF1 IRF4 IRS2 ITCH ITGAM ITK JAK1 JAK2 JAM3 KIF14 KIR2DL1 KIT LAG3 LAIR1 LAMA1 LAX1 LCK LCP2 LGALS9 LILRB1 LILRB2 LILRB4 LTN1 LY6G6F LY9 LYN MALT1 MASP1 MICA MOG MPZL1 MR1 MTX2 MYADM MYBPC3 NDUFA2 NECTIN1 NECTIN3 NECTIN4 NID1 NOD2 NPPB NR2F2 NT5E NUP85 PATZ1 PDCD1 PDCD1LG2 PDE5A PDGFA PDS5B PDXDC1 PI4KA PIK3R1 PILRB PLAA POMT1 POMT2 PTEN PTHLH PTK2B PTPN11 PTPRF PVR RAB8A RAPGEF1 RBP4 RELA RELB RFC2 RINT1 RNF213 ROS1 RPTOR SAR1B SCAMP1 SCGB1A1 SH2B3 SH2D1B SH2D2A SH3BP2 SH3GL1 SIGLEC15 SIRPB1 SIT1 SLAMF1 SLAMF6 SLAMF7 SLC16A2 SLC26A6 SLC30A5 SLC39A11 SLC44A1 SLC47A1 SLC6A8 SLC7A2 SLC7A3 SPEG SRC ST7 STAB1 STAG1 STAT5A STAT5B STEAP3 SYK SYNJ2BP TAC1 TAPBPL TGFB1 TGFBR2 THBS1 TIGIT TLR2 TMEM160 TMEM177 TNFSF13B TNFSF14 TNPO1 TNPO2 TNPO3 TRAF6 TREM1 TREM2 TREML1 TRIM25 TXK UFSP2 USP36 VAC14 VANGL2 VAV1 VEGFC VIP VSIG4 VSTM2L VTCN1 VWF XPO4 XPO6 XPO7 YWHAE YWHAZ ZAP70

Column: 40425_2019_544_MOESM3_ESM.xlsx-GPMatrix-Pathway
Genes (249): ADA AFF1 AGO1 AP1M1 APP ARF5 ARHGEF7 ARRB2 ATM B2M BCAR1 BCL10 BCL6 BCR BLNK BTLA C1S C3 C3AR1 CADM1 CADM2 CAND2 CARD11 CARD19 CAV1 CBLB CCL11 CCL22 CCL5 CCN2 CD1D CD2 CD22 CD244 CD247 CD27 CD274 CD28 CD300LF CD33 CD3D CD3G CD4 CD40 CD40LG CD46 CD47 CD48 CD72 CD79B CD84 CD8B CD8B2 CD96 CDK5RAP3 CEACAM1 CEACAM8 CEBPZ CLEC7A COG1 COG3 COG4 COG7 COL3A1 CPAP CRTAM CSF2RB CSK CTLA4 CXADR CXCL10 CXCL12 CXCL9 CXCR4 DDR1 DEGS1 DNAAF5 EBI3 EGFR ELAVL1 ELF1 ENTPD3 ENTPD4 ENTPD6 EOMES FAM114A2 FCGR2A FGF10 FYB1 FYN GAB2 GCN1 GHITM GHRH GIMAP5 GIP GJA1 GRP HAVCR2 HEATR6 HLA-A HLA-DMA HLA-DMB HLA-DOA HLA-DPA1 HLA-DPB1 HLA-DRA HLA-DRB1 HLA-DRB5 HLX HSDL1 IKZF1 IL10 IL10RA IL13RA1 IL15 IL1R2 IL20RB IL21 IL23A IL27RA IL6R IL6ST IL7R ILDR2 INHA INPP5D INTS2 IPO7 IRF1 IRF4 IRS2 ITCH ITGAM ITK JAK1 JAK2 JAM3 KIF14 KIT LAIR1 LAX1 LCK LCP2 LGALS9 LILRB1 LILRB2 LILRB4 LTN1 LY6G6F LY9 LYN MALT1 MASP1 MICA MPZL1 MR1 MTX2 MYADM NDUFA2 NECTIN1 NECTIN3 NECTIN4 NID1 NOD2 NPPB NR2F2 NT5E NUP85 PATZ1 PDCD1 PDE5A PDGFA PDS5B PI4KA PIK3R1 PILRB PLAA POMT1 POMT2 PTEN PTHLH PTK2B PTPN11 PTPRF RAPGEF1 RELA RELB RFC2 RINT1 RNF213 ROS1 RPTOR SAR1B SCAMP1 SCGB1A1 SH2B3 SH2D1B SH2D2A SH3BP2 SH3GL1 SIT1 SLAMF1 SLAMF6 SLAMF7 SLC16A2 SLC30A5 SLC39A11 SLC44A1 SRC ST7 STAB1 STAG1 STAT5A STAT5B STEAP3 SYK SYNJ2BP TAC1 TGFB1 TGFBR2 THBS1 TIGIT TLR2 TMEM160 TMEM177 TNFSF13B TNFSF14 TNPO1 TRAF6 TREM1 TREM2 TRIM25 TXK UFSP2 USP36 VAC14 VANGL2 VAV1 VEGFC VIP VSIG4 VSTM2L VTCN1 VWF XPO6 XPO7 YWHAE ZAP70

Column: 40425_2019_544_MOESM2_ESM.xlsx-ICP-Protein
Caption: Identified biomarkers were subjected to comprehensive pathway enrichment analysis using pathDIP ver. **2**  ICP and annotations on pathways profiles. (XLSX 146 kb)
Genes (9): B3GAT1 BTLA CD274 CTLA4 DPP4 ENTPD1 LAIR1 NT5E TIGIT

Column: 40425_2019_544_MOESM2_ESM.xlsx-PAP-Gene_Symbol
Caption: Identified biomarkers were subjected to comprehensive pathway enrichment analysis using pathDIP ver. **2**  ICP and annotations on pathways profiles. (XLSX 146 kb)
Genes (13): B3GAT1 BTLA CD244 CD274 CTLA4 DPP4 ENTPD1 HAVCR2 LAG3 LAIR1 NT5E PDCD1 TIGIT

Column: 40425_2019_544_MOESM2_ESM.xlsx-Matrix-Pathway
Caption: Identified biomarkers were subjected to comprehensive pathway enrichment analysis using pathDIP ver. **2**  ICP and annotations on pathways profiles. (XLSX 146 kb)
Genes (9): BTLA CD244 CD274 CTLA4 DPP4 HAVCR2 LAIR1 PDCD1 TIGIT
